Source: Rummagene, which extracts columns of genes from supplementary tables. Genes are given as human symbols even where the study used another organism, and not in the table's order.

Genes (12): EYS CNGB1 RP1 PDE6A USH2A ABCA4 GUCY2D RP2 PRCD RDH12 CNGA1 CERKL
Column: srep19531.nxml--Gene
Caption: the filtering criteria better described in Methods section—which included the in silico prediction analysis (**Table 2**)  Pathogenicity assesment of novel rare missense and splicing variantsGeneCNGA1RP2USH2APDE6APRCD

Genes (5): CNGA1 RP2 USH2A PDE6A PRCD
Column: srep19531.nxml--Unnamed_1

Paper: PMC4726392
